Paper: PMC12078773
Source: Rummagene, which extracts columns of genes from supplementary tables. Genes are given as human symbols even where the study used another organism, and not in the table's order.

Column: suaf077.nxml-Table_1-Gene
Genes (12): ACTC1 TNNT2 MYL2 TPM1 ACTN2 MYBPC3 TNNC1 TNNI3 CSRP3 FHOD3 MYH7 MYL3

Column: suaf077.nxml-Table_2-Gene
Genes (10): PTPN11 RAF1 PLN TTR FLNC GLA RIT1 LAMP2 FHL1 PRKAG2
